Paper: PMC12821836
Source: Rummagene, which extracts columns of genes from supplementary tables. Genes are given as human symbols even where the study used another organism, and not in the table's order.

Column: 12957_2025_Article_4153.nxml-Table_3-Groups; 12957_2025_Article_4153.nxml-Table_4-Groups
Genes (7): CCS MAP3K14 MID1 STS TCOF1 TWIST1 WLS
